Paper: PMC8706648
Source: Rummagene, which extracts columns of genes from supplementary tables. Genes are given as human symbols even where the study used another organism, and not in the table's order.

Column: life-11-01352.nxml--Name
Caption: and proteases, which advance secondary damage after recruitment to an injured central nervous system (**Table 1**)  Selected neutrophil-derived interleukins and chemokines, their functions in a brain injury and potential therapeutic methods of treatment. Neutrophils release toxic molecules including reactive oxygen species (ROS), nitric oxide synthase (NOS), NADPH oxidase, proinflammatory cytokines, and proteases, which advance secondary damage; BBB—blood brain barrier; CXCL—chemokine (C-X-C motif) ligand; IL—interleukin; JNK—c-Jun N-terminal kinase; NLRP—nucleotide-binding oligomerization domain; TGF—transforming growth factorInterleukinsIL-1αIL-1βIL-3IL-4IL-6IL-7IL-9IL-10IL-16IL-17IL-18IL-23CHEMOKINESCXCL1CXCL3CXCL5CXCL8CXCL9CXCL10
Genes (14): CXCL1, CXCL10, CXCL3, CXCL5, CXCL8, CXCL9, IL10, IL17A, IL18, IL3, IL4, IL6, IL7, IL9
